Source: Rummagene, which extracts columns of genes from supplementary tables. Genes are given as human symbols even where the study used another organism, and not in the table's order.

Genes (5): SLA TXNL4B ZSWIM2 ALDH3A2 AATF
Column: v1.xml-Table_1-Technology_Category

Paper: PMC13765692
